Source: Rummagene, which extracts columns of genes from supplementary tables. Genes are given as human symbols even where the study used another organism, and not in the table's order.

Genes (20): PGK1, HMGB1, FUBP1, SPAG1, NME2, LDHA, EEF1A1, HNRNPK, C6orf58, SRSF1, PCBP1, VDAC1, EEF2, MYL6B, FSCN1, UCHL1, HNRNPL, FLNA, SGTA, DHX9
Column: v1.xml-Table_1-Swiss-ProtIdentifier

Paper: PMC3253718
